Paper: PMC12764702
Source: Rummagene, which extracts columns of genes from supplementary tables. Genes are given as human symbols even where the study used another organism, and not in the table's order.

Column: 12672_2025_Article_4024.nxml-Table_1-Chromosome_location; 12672_2025_4024_MOESM6_ESM.xlsx-Sheet1-gene_symbol
Genes (9): IFI6 MTSS1 P4HB PTPRM TNFRSF1A PHF14 CBL RELB SP100

Column: 12672_2025_4024_MOESM10_ESM.xlsx-差异circRNA结果-geneName
Genes (343): PIAS1 VPS13C NELL1 CAPZA1 FER MAP3K5 ARAP2 HMGCS1 MVB12B USP33 LDLRAD4 RELB ZZEF1 PSD3 TUT4 ITGA7 C3 FAM228B IRAK3 ADAMTS14 RPAP2 PREX2 DCUN1D4 MYOCD SCAF8 VWA3A LRRFIP2 RANBP9 KLHL8 ASH1L SENP6 FNDC3A PPP6R3 RPUSD2 RAP1B AFF1 LRWD1 CPLANE1 HIPK2 MAP4K3 AASS LDLRAD3 ZCCHC2 GAPVD1 POLI GAS2 RPS5 DNAJC6 EDIL3 ENO1 EXOC6B CDK13 ZMYM4 TRIP12 PRDM5 LIFR SLC12A2 HIPK3 ACVR2A CCDC7 DNAI4 CSNK1G3 CHD9 NFIB MTMR10 ATF2 LIMK1 PDLIM5 SPAG9 PTPRM SPAG16 CWF19L1 SPECC1 CCDC91 APPL1 ADGRD1 COG3 PCMTD1 AQR ANKRD12 SEMA3D TASOR RAB23 UBAC2 BMP2K PAIP2 LPAR1 LMTK2 TFPI ZFY COQ8B FNIP1 HADHB MCTP2 NPAT SPPL3 GCN1 SLC25A24 FGD4 DOCK11 PRKCZ GON4L TBC1D1 ANKRD17 DOT1L RINT1 ZNF483 HYCC1 UBA2 HP1BP3 MAN1A2 KNTC1 MCTP1 CCT2 CALCRL SCUBE2 ATXN7 KDM1A PLEKHH2 FAM13B SORBS1 ADGRL2 PHC3 GPBP1 FGGY PAPOLA SLAIN2 CDH23 ZDHHC20 EPB41L2 EFCAB13 RBM39 RNF38 SKIL DYNC1H1 DENND4C CAMSAP2 STAM SH3RF1 NUP50 KPNA5 SLIT2 ZNF236 MINDY3 ATXN1 COPS7B AFF2 ADGRL3 VOPP1 FNDC3B OSBPL1A PDS5A PTPRA PDE8A SP100 SLC39A8 UBE2K AEBP2 ZDHHC21 HECW2 RBMS2 CLASP1 UBR1 APP CCSER2 CHD6 TBX5 SPIDR TMEM71 MIA2 UTRN PRRC2C RERE APAF1 DOCK4 LETMD1 GIN1 DEGS1 CEP85L KANSL1L SIN3A MKLN1 MRPS35 PPP4R1 GLS NTNG1 TANC1 NEMF STON1-GTF2A1L ASAP1 TACC1 PTPDC1 PTK2 PLCE1 HERC1 PPFIA1 CYP2U1 RNF13 LDB2 AMOTL1 SWT1 BMPR2 GOLPH3 CLASP2 SLCO5A1 TCF4 SLC8A1 PICALM LPAR3 NFATC3 ERBIN WAC TMEM165 GFPT1 PLXNA1 AKAP7 SLCO2A1 LIMCH1 PDHX PIK3C2A FAM120A KIAA0319L FOXN2 SHPRH MAP3K1 RARS1 ATF6 TPST1 CRCP ITM2B PHACTR4 BPTF SPAST HAS2 PPP1R21 EPB41L5 ORC5 ZKSCAN1 SAMD4A DEF6 LTBP4 DPYD AGTPBP1 UBR5 BACE2 ERI3 ABCA6 UBAP2 SLC38A9 TOP1 RNF180 PAN3 SIRT5 SUPT20H SNX13 GUCY1A1 FOXP1 RYK MAGI2 MAP2K4 DYRK1A ASPH CFLAR VMP1 FRYL CCDC66 AMY2B HPS5 EZH1 ATP5F1C MAPK1 ARMH3 FAM114A2 PLCG2 ITGA8 TMTC2 SEC31A SCN7A UBAP2L PLXDC2 APBB2 HMGCLL1 ZFAND6 RHBDD1 APLF ARHGEF28 NEIL3 MAML2 FLI1 ZCCHC4 GNB4 ANKIB1 BRWD1 ABI1 PLOD2 TBCEL BRWD3 TBCK RIMS1 REPS1 FCHO2 MVP DNAJC3 ARHGAP10 NUP43 NUP54 MYO10 PLEKHM2 ZNF532 ZBTB20 MBNL1 HOMER1 KITLG KLHL5 SLC33A1 ATAD2B PARP12 TNIK FIP1L1 BAIAP2 BBS9 MAN2A1 EPS15 PTP4A2 CCZ1B RHOBTB3 PIAS2 RUNX1T1 AARSD1 ACSL3 RALGAPA1 USO1 MBOAT2 CAPN15 BTBD10 DOCK8 INTS6L KLHL24 BLTP3A STT3B NUP98 TDRD3 CLNS1A

Column: 12672_2025_4024_MOESM13_ESM.xlsx-上调基因GO-MF富集-overlapGeneList
Genes (30): PLCG2 RPS5 LRWD1 OSBPL1A GOLPH3 BAIAP2 PLXNA1 LDLRAD4 DNAJC3 ATXN7 PRKCZ DYNC1H1 GAPVD1 SLCO5A1 GAS2 LDLRAD3 LTBP4 LIMK1 AARSD1 RELB GCN1 TNIK CAPN15 BLTP3A MVP DOT1L ADAMTS14 APP ENO1 RPUSD2

Column: 12672_2025_4024_MOESM13_ESM.xlsx-上调基因KEGG富集-overlapGeneList
Genes (11): PLCG2 BAIAP2 PRKCZ ENO1 DOT1L DNAJC3 DYNC1H1 RUNX1T1 APP RELB RPS5
